Paper: PMC10645473
Gene lists read by software from the paper's tables and supplementary files (Rummagene). Names were converted to human gene symbols, whatever the organism studied; row order is not kept.

Column: jomr-14-e2.nxml--Gene_target
Caption: significant differences between groups were found for CCL5, CXCl10, IL-2 (upregulated) and TREM1 (downregulated). **Table 2**  Gene expression analysisARG1MCP1/CCL2MIP-1α/CCL3MIP-1β/CCL4RANTES/CCL5GM-CSF/CSF2G-CSF/CSF3IP-10/CXCL10FGF2IL-10IL-17IL-1βIL-1RaIL-2IL-4IL-6IFN-γMMP-9NEOPGRANKLTNF-αTRAPTREM1
Genes (14): ARG1, ELANE, FGF2, IL10, IL17A, IL2, IL4, IL6, IL6R, MMP9, TNFRSF11B, TNFSF11, TRAP, TREM1
